Paper: PMC12891678
Gene lists read by software from the paper's tables and supplementary files (Rummagene). Names were converted to human gene symbols, whatever the organism studied; row order is not kept.

Column: 41598_2026_35712_MOESM1_ESM.docx-1-Genes
Genes (19): ACTB ALKBH5 EIF3A FTO GAPDH HNRNPA2B1 HNRNPC IGF2BP2 METTL14 METTL3 NXF1 RBM15 WTAP YTHDC1 YTHDC2 YTHDF1 YTHDF2 YTHDF3 ZC3H13

Column: 41598_2026_35712_MOESM1_ESM.docx-3-Gene_Symbol
Genes (9): ALDH1A3 C2CD4A CDKN2B FN1 IGSF1 LAMB3 NMU PRR15 TMPRSS4

Column: 41598_2026_35712_MOESM1_ESM.docx-7-Gene
Genes (18): ALKBH5 FTO HNRNPA2B1 HNRNPC HNRNPU IGF2BP2 METTL14 METTL3 NXF1 RBM15 VIRMA WTAP YTHDC1 YTHDC2 YTHDF1 YTHDF2 YTHDF3 ZC3H13

Column: 41598_2026_35712_MOESM1_ESM.docx-8-Gene_Symbol
Genes (9): ALDH1A3 C2CD4A CDKN2B FN1 KLK7 LAMB3 NMU PRR15 TMPRSS4
